Source: Rummagene, which extracts columns of genes from supplementary tables. Genes are given as human symbols even where the study used another organism, and not in the table's order.

Genes (5): APC, GAPDH, GLS, HSPA5, MYC
Column: oncotarget-05-5369-s001.pdf-0-Primers
Caption: that glutamine addition significantly promoted cell survival in DLD1 and SW480 cells (Fig. 1A, **S1A and S1B**)

Paper: PMC4170599
